Paper: PMC10827271 (part 2 of 3)
Gene lists read by software from the paper's tables and supplementary files (Rummagene). Names were converted to human gene symbols, whatever the organism studied; row order is not kept.

Column: media-3.xlsx-Table_S7_DEGs_vs_ChIP-seq-Unnamed_14
Genes (1974): AACS, AAR2, AASS, ABCA8, ABCC9, ABHD10, ABHD17A, ABI2, ABI3BP, ABL1, ABRAXAS1, ACACB, ACADL, ACD, ACOT8, ACP6, ACSF3, ACSL3, ACSL6, ACTA2, ACTR2, ACTR3, ACTR8, ACVR2A, ADAM12, ADAMTS19, ADAMTS2, ADGRL2, ADGRL3, ADI1, ADISSP, ADM, ADPRH, ADPRHL1, ADRA2C, AEN, AFF3, AFTPH, AGA, AGAP1, AGBL3, AGFG1, AGK, AGPAT2, AGPS, AHCY, AHCYL2, AHNAK2, AHR, AKAP19, AKAP8L, AKR1B1, AKT1, ALDH1A1, ALDH3A2, ALG1, ALS2, ALX1, AMMECR1L, AMPD2, AMPH, ANG, ANKHD1, ANKRD13B, ANKRD28, ANKRD44, ANKRD49, ANKRD54, ANLN, ANO10, ANP32A, ANP32E, ANXA1, ANXA2, ANXA6, AP1B1, AP1M1, AP1S3, AP3D1, APBA2, APBA3, APH1B, APRT, ARC, ARF4, ARFGAP1, ARFIP2, ARHGAP24, ARHGAP26, ARHGAP29, ARHGAP39, ARHGAP44, ARHGEF18, ARHGEF4, ARHGEF40, ARIH2, ARL2, ARL4A, ARL5A, ARL6IP5, ARL8B, ARMC6, ARMC9, ARMCX3, ARMCX6, ARPC2, ARPC5L, ARRDC3, ARSK, ASB3, ASB6, ASH1L, ASH2L, ASPSCR1, ASTE1, ATAD2B, ATAD3A, ATG4A, ATG4D, ATL2, ATP2C1, ATP5F1D, ATP5MC1, ATP5MC3, ATP5MF, ATP6V0B, ATP6V0D2, ATP6V1A, ATP6V1E1, ATP6V1H, ATP8A1, ATP8B2, ATRIP, ATXN7, AVL9, AXIN1, AZI2, B3GAT2, B3GNT9, B4GALT1, B4GALT2, B4GALT4, B4GALT7, BABAM2, BAG6, BAIAP2L1, BAK1, BARD1, BAX, BAZ1B, BBX, BCKDK, BCL11A, BCL2L11, BCL2L13, BCL9, BIRC2, BIRC3, BIRC6, BLOC1S4, BLOC1S6, BMI1, BMP1, BMP7, BMPR2, BNC2, BNIP3, BOP1, BPGM, BRAF, BRD1, BRD3OS, BRD4, BRD7, BRINP3, BRK1, BRME1, BRMS1, BSG, BSPRY, BTBD19, BTBD2, BTBD8, BTD, BTG3, BTK, BTN2A2, BTN3A1, BTN3A2, BUB1, BZW1, BZW2, C11orf68, C11orf96, C16orf96, C17orf100, C19orf25, C1GALT1, C1QL1, C1QTNF6, C1orf21, C21orf58, C22orf23, C2CD5, C2orf15, C2orf92, C3orf38, C3orf52, C4orf33, C5orf22, C6orf132, C6orf47, C8orf33, CACNA1D, CACTIN, CADM1, CADM2, CADPS2, CALCRL, CALM2, CALM3, CALU, CAMK2D, CAMK4, CAMSAP1, CAMSAP3, CAMTA2, CAND1, CAP2, CAPNS1, CAPZA2, CARD10, CARMIL1, CASP2, CASP6, CAST, CBLL1, CBX3, CC2D1A, CCDC110, CCDC121, CCDC22, CCDC68, CCDC85B, CCDC86, CCDC87, CCDC88A, CCDC9, CCDC93, CCHCR1, CCN3, CCNF, CCNI, CCNJL, CCNT2, CCZ1, CCZ1B, CD1D, CD2BP2, CD302, CD72, CDC25B, CDC34, CDC37, CDC42EP1, CDC42EP3, CDC73, CDCA2, CDCA7L, CDH11, CDHR3, CDK20, CDK8, CDK9, CDKL1, CDKN1A, CDKN2B, CDKN2D, CDNF, CDPF1, CDR2, CDT1, CEBPZOS, CELSR1, CELSR2, CENPA, CENPB, CENPI, CENPM, CENPO, CEP131, CEP170B, CEP44, CEP70, CERK, CERS1, CERS6, CFAP20, CFAP47, CFAP58, CFD, CGN, CHAC2, CHCHD3, CHD3, CHIC2, CHML, CHMP1B, CHMP4B, CHST14, CHST9, CHTF18, CIAO1, CIAO2B, CIAO3, CIBAR1, CIZ1, CKB, CLASP1, CLASP2, CLBA1, CLCN7, CLDN12, CLINT1, CLIP4, CLPP, CLTB, CLUH, CMIP, CMSS1, CMTM8, CNOT2, CNOT9, CNPY4, CNTFR, CNTN1, CNTNAP3, COA1, COASY, COG7, COIL, COL21A1, COL25A1, COL4A4, COL4A5, COL5A1, COL6A5, COLGALT1, COMMD5, COMT, COPB2, COPE, COPG1, COPS7B, COPS8, COPZ1, COQ9, CORO7, COX7A2L, COX8A, COXFA4, CPE, CPOX, CRAMP1, CRBN, CREB1, CREB3L2, CREB5, CREBZF, CRELD2, CRIM1, CRIP2, CRIPT, CROT, CRTAP, CRY1, CRYL1, CRYZ, CSAD, CSF1, CSGALNACT2, CSKMT, CSNK1A1, CSPG5, CSTPP1, CTBP1, CTDP1, CTDSPL, CTNNB1, CTSD, CUL3, CUX1, CUX2, CWC22, CXCL12, CXCR4, CYB5A, CYB5R1, CYB5R3, CYBRD1, CYP2J2, CYP2S1, DAB2, DAB2IP, DACH2, DAPK3, DAZAP1, DBF4, DBI, DCAF1, DCAF15, DCAF6, DCDC2, DCP1A, DCTN1, DCTN5, DDA1, DDB2, DDRGK1, DDX18, DDX19A, DDX28, DDX49, DDX54, DDX6, DENND11, DENND4A, DET1, DEXI, DGCR6L, DGKA, DGKQ, DGKZ, DHRS2, DHX8, DIAPH1, DIPK2A, DISP1, DLD, DLL1, DMRTA2, DMXL1, DNAH3, DNAH8, DNAJA3, DNAJC24, DNAJC6, DNAL4, DNTTIP1, DOCK3, DOCK4, DOCK6, DOCK8, DOHH, DOK3, DPF2, DPH1, DPM2, DPM3, DPP3, DPP4, DPY19L1, DPY19L2, DPY30, DPYSL5, DRAM1, DRAP1, DRC4, DSG2, DSTN, DTNB, DTX3L, DUS3L, DUSP1, DUSP4, DUSP6, DVL1, DVL2, DYNC1I2, DYRK3, E2F1, E2F4, E2F8, E4F1, EBF2, EBP, ECH1, ECM1, EDARADD, EEF1D, EEPD1, EFCAB5, EFCAB6, EFNB1, EGLN2, EIF2AK3, EIF3G, EIF4E2, EIF5B, EIF6, ELL, ELMOD1, ELMOD3, ELOVL2, EME2, EMID1, EML4, EML6, EMP1, EMX2, ENGASE, ENO4, ENPEP, ENPP5, ENSA, ENTPD3, ENTPD6, ENTR1, ENTREP2, EPC2, EPHA4, EPHA6, EPOP, EPRS1, EPS8, EPS8L1, ERBB4, ERCC3, ERCC4, ERF, ERGIC1, ERI2, ERICH2, ERVMER34-1, ESRRG, ESS2, ETS2, ETV4, ETV5, EXO5, EXOC4, EXOG, F11R, F2R, FAABTP, FADD, FADS1, FAHD1, FAHD2B, FAM117B, FAM133A, FAM13A, FAM13C, FAM161A, FAM162A, FAM168A, FAM174C, FAM193A, FAM217B, FAM219A, FAM227A, FAR2, FASTKD1, FASTKD2, FBN1, FBN2, FBRSL1, FBXL15, FBXL2, FBXL5, FBXL6, FBXO11, FBXO17, FBXO27, FBXW5, FBXW9, FCGBP, FDXR, FER, FGD3, FGD6, FGF9, FGFR2, FGFR3, FGFR4, FIGN, FKBP14, FKBP7, FKBP8, FLII, FLNA, FLNB, FLRT2, FLVCR2, FLYWCH1, FLYWCH2, FMNL2, FMNL3, FNDC1, FOSL2, FOXB1, FOXC1, FOXC2, FOXD2, FOXP1, FOXP2, FOXRED2, FPGS, FRMD4B, FRMPD2, FSBP, FUOM, FZR1, G6PC3, GABBR2, GABRE, GABRG2, GADD45B, GADD45GIP1, GALNT11, GALNT12, GALNT16, GALNT3, GAS2L3, GAS6, GATD1, GBF1, GBP2, GBX2, GDF7, GEM, GEN1, GFM1, GFOD2, GGA1, GGACT, GGCT, GID4, GID8, GIGYF2, GIPC1, GJA3, GJC1, GLB1, GLCCI1, GLRX3, GLS2, GLT8D1, GM2A, GMCL1, GNA11, GNB1L, GNMT, GOLIM4, GON4L, GOT1, GPANK1, GPATCH11, GPD1L, GPLD1, GPM6A, GPR108, GPR155, GPR3, GPR37, GPR50, GPR75, GPR85, GPRASP2, GPRIN3, GPSM1, GPX4, GPX8, GRAMD2B, GRAMD4, GRB14, GRID1, GRID2, GRK2, GRK6, GRM8, GSK3B, GSS, GSTK1, GSTM2, GTF2A1, GTF2F1, GTF2I, GTF3C1, GTF3C2, GTF3C3, GTPBP3, GUCD1, GUCY1A1, GULP1, GUSB, GXYLT1, GXYLT2, H2AC25, H2AJ, H2AZ2, H3-3A, HADHA, HAND2, HAPSTR1, HDAC9, HDHD5, HDIP1, HDX, HEATR5B, HECTD2, HERC1, HEY2, HIBADH, HIP1R, HIRA, HJURP, HK2, HLA-C, HLA-E, HLTF, HMG20A, HMGN5, HMX1, HNRNPA1L3, HOXA13, HOXA2, HOXA4, HOXA9, HOXC8, HOXD10, HOXD13, HOXD4, HPS4, HPSE, HS2ST1, HSCB, HSD17B6, HSF1, HSPA4L, HSPBAP1, HSPD1, HSPE1, HYCC1, HYCC2, HYKK, ID1, ID2, IER3, IER5, IER5L, IFITM1, IFT140, IFT56, IGF2, IGF2BP3, IGFBP5, IGSF10, IL10RB, IL15RA, IL1R1, IL27RA, IL6ST, IMMP1L, IMMT, IMPG2, INAFM1, INF2, ING3, INO80E, INPP4A, INPP5B, INPP5D, INSIG2, INTS3, INTS6, INTS7, IP6K2, IPO8, IQCJ-SCHIP1, IQCK, IQGAP1, IRAK1, IRF2BP1, IRF2BPL, ISL1, ISY1, ITGA2, ITGB1BP1, ITGB1BP2, ITGB8, ITM2A, ITPA, ITPKC, ITPRID2, ITSN2, IWS1, JAG2, JARID2, JAZF1, JPH3, JSRP1, JTB, KANK3, KANSL1L, KAT2A, KATNB1, KAZALD1, KCNB1, KCNC4, KCNH5, KCNJ8, KCNK2, KCTD12, KCTD3, KDELR2, KDM4B, KDM8, KEAP1, KIAA0319, KIAA0930, KIAA1671, KIDINS220, KIF14, KIF23, KIF26A, KIF5A, KIRREL1, KLC2, KLF11, KLF16, KLF4, KLHDC10, KLHL12, KLHL17, KLHL22, KLHL23, KLHL25, KLHL7, KMT2C, KMT2E, KPNA1, KPNA2, KPNA4, KRABD5, KRTAP19-1, LACC1, LACTB2, LANCL1, LAPTM4A, LARP1, LARS2, LBHD1, LBR, LCAT, LCLAT1, LCMT1, LCT, LETM1, LGR5, LIF, LIN7B, LLGL1, LMBR1, LMF2, LMNB2, LMO3, LMO4, LNPEP, LNPK, LPAR3, LPCAT3, LPCAT4, LRATD1, LRBA, LRFN4, LRIG1, LRIG3, LRP1B, LRP5, LRPPRC, LRRC14, LRRC37A2, LRRC42, LRRC58, LRRC75B, LRRC8A, LRRC8E, LRRTM4, LSM3, LSM5, LTBP1, LTO1, LUM, LY6E, LYN, LYPD1, LYST, MACROD1, MACROH2A2, MAEA, MAF, MAF1, MAFF, MAGEC2, MAGED1, MAGI1, MAGIX, MAN1B1, MAN2A2, MAN2B2, MANBA, MANSC1, MAP2K6, MAP3K13, MAP3K14, MAP4, MAPK1, MAPK12, MAPK13, MAPK4, MAPK8IP2, MAPKAPK3, MAPKBP1, MARCHF5, MARCHF7, MARK1, MARVELD1, MASP2, MAST2, MATCAP2, MAU2, MAVS, MBD3, MBD5, MBLAC1, MBNL1, MBOAT2, MCAT, MCOLN1, MDFIC, MDGA1, MDGA2, MED15, MED16, MED24, MEF2C, MEIS1, MEN1, MEPCE, MERTK, MESD, MESP1, MET, METTL25B, METTL2B, METTL6, METTL8, MEX3A, MFAP3, MFAP3L, MFHAS1, MFSD12, MGA, MGAT5, MGAT5B, MGST1, MGST3, MIB2, MICU2, MID1IP1, MIER2, MIF, MINAR1, MIOS, MITF, MIXL1, MKLN1, MKRN2, MLST8, MME, MMP14, MMP24OS, MNX1, MON1B, MON2, MORN2, MPHOSPH10, MPHOSPH6, MPND, MPST, MREG, MRM1, MRM3, MRPL10, MRPL12, MRPL2, MRPL28, MRPL30, MRPL33, MRPL4, MRPL43, MRPL49, MRPS26, MRTFB, MSH6, MSI2, MST1R, MT-CO2, MT-CO3, MTARC1, MTG2, MTNR1A, MTPN, MTR, MTRF1L, MTURN, MTUS1, MTX2, MVB12B, MVD, MXD1, MXD4, MYBBP1A, MYCBP2, MYDGF, MYH9, MYL12A, MYL6B, MYLK4, MYO1B, MYO7A, MYO9A, MYOF, MYOM1, NAA40, NAB1, NAB2, NABP1, NACC1, NAGLU, NAGPA, NAP1L1, NAPG, NAPSA, NAT9, NAV3, NBEAL1, NBPF10, NBPF14, NCALD, NCAPD2, NCAPG2, NCAPH2, NCBP3, NCKAP5, NCLN, NCOA1, NCOA2, NCOR1, NCS1, NDUFA10, NDUFA5, NDUFAF7, NDUFB2, NDUFB3, NDUFS7, NDUFS8, NECAB3, NECAP1, NECTIN2, NECTIN3, NECTIN4, NEK8, NELFB, NEMP2, NEU1, NEURL4, NFE2L2, NFKBIE, NFKBIZ, NFYA, NID1, NIF3L1, NIN, NINL, NKAIN2, NKAP, NKD2, NKX1-2, NKX2-5, NLE1, NME1, NME3, NMNAT1, NOC2L, NOC4L, NOL10, NOL12, NOTCH2NLB, NPAS1, NPDC1, NPEPPS, NPIPB5, NPNT, NPR2, NPRL2, NPRL3, NQO2, NR1D2, NR1H2, NR1H3, NR2C2, NR2F6, NR3C2, NRARP, NRCAM, NRGN, NRXN3, NSL1, NSMCE1, NSMF, NTAN1, NTHL1, NTMT1, NUAK2, NUB1, NUBP1, NUBP2, NUDCD3, NUDT16, NUDT22, NUP98, NUTM2D, NXPE3, NXPH2, NXPH4, OAZ1, OLFM1, OLIG2, ORC4, ORC6, OSBPL3, OSBPL6, OSCP1, OSMR, OSR2, OTULIN, OVGP1, OXNAD1, OXSM, PACSIN2, PACSIN3, PAK1, PALD1, PALS2, PAPOLG, PAPSS1, PAQR5, PARD3B, PARN, PAX5, PAXX, PBRM1, PCBP2, PCDH10, PCDH18, PCDH19, PCNP, PCYOX1, PDE10A, PDE1A, PDE3A, PDE4A, PDE4D, PDE5A, PDE6D, PDGFRA, PDGFRL, PDHB, PDIA6, PDK4, PDXK, PEAK1, PECR, PEDS1, PELI3, PELP1, PERP, PES1, PEX1, PEX13, PEX16, PFKFB4, PFKL, PFN1, PGAM5, PGAP1, PGAP2, PGLS, PGM1, PGP, PHACTR1, PHAF1, PHEX, PHF14, PHF21B, PHLDA3, PHLDB2, PHPT1, PHTF2, PI4KB, PIDD1, PIERCE1, PIEZO1, PIEZO2, PIGF, PIGL, PIGP, PIGQ, PIK3C2B, PIK3R4, PIKFYVE, PIM3, PIN1, PIP5K1B, PIP5K1C, PIR, PKD1, PKMYT1, PKN1, PKN3, PLA2G12A, PLA2G4A, PLAC8, PLD3, PLEKHA8, PLEKHG3, PLEKHJ1, PLEKHM3, PLK1, PLP2, PLPP7, PLPPR4, PLSCR4, PLXNA1, PLXNA4, PLXNB2, PMPCA, PMPCB, PNPT1, PODXL, PODXL2, POFUT1, POGLUT3, POGZ, POLE4, POLQ, POLR1B, POLR2D, POLR3B, POLR3H, POLR3K, POMT1, PON2, POT1, POU3F1, PPARG, PPARGC1B, PPDPF, PPEF1, PPFIA1, PPFIA2, PPFIBP1, PPIC, PPIH, PPIL3, PPIL6, PPM1F, PPM1G, PPM1K, PPP1R16A, PPP1R18, PPP2R5B, PPP3R1, PPP4R2, PPP6R2, PRDM6, PRKAR2A, PRKAR2B, PRKCE, PRKCI, PRKD3, PRKG2, PRKRA, PRR11, PRR5, PRRC2C, PRRX1, PRX, PSMA2, PSMA7, PSMB4, PSMD1, PSMD14, PSME3IP1, PTCHD4, PTGES2, PTHLH, PTPN1, PTPN13, PTPN18, PTPN4, PTPRO, PTPRU, PTTG1, PUM2, PUS10, PUSL1, R3HDM4, RAB10, RAB11FIP2, RAB11FIP3, RAB12, RAB13, RAB29, RAB30, RAB34, RAB3D, RAB3GAP1, RAB3GAP2, RAB40C, RAB6B, RABAC1, RABEP1, RABIF, RABL6, RAD9A, RAF1, RALA, RALGPS2, RALY, RANBP1, RAPGEF1, RAPGEF4, RAPGEF5, RASA1, RASA3, RASAL1, RASL10A, RASSF6, RBBP5, RBBP7, RBCK1, RBM15B, RBM27, RBMS1, RBMS2, RBMXL1, RBSN, RCE1, RCOR3, RECQL4, REL, REXO1, REXO4, REXO5, RFC1, RFESD, RFLNB, RFWD3, RFX5, RFX6, RFX7, RGL2, RGMA, RGS12, RGS19, RHBDD1, RHBDD3, RHEB, RHOQ, RHOT2, RHPN2, RIC8B, RILPL1, RIMBP3, RING1, RINT1, RIOX1, RIPK1, RIT1, RLIG1, RMND5A, RNF123, RNF126, RNF144B, RNF145, RNF166, RNF175, RNF19B, RNF215, RNF216, RNF43, RNF6, RNMT, RNPS1, ROBO2, ROCK2, ROMO1, RORB, RPA3, RPAP1, RPL13, RPL17, RPS19BP1, RPS2, RPS28, RPS6KA4, RPS6KA6, RPS6KB1, RPS6KB2, RPS6KC1, RPS6KL1, RPUSD1, RRM2B, RRP1, RRP7A, RTCA, RTN4RL1, RUMY1, RUNDC1, RUNDC3B, RUNX1, RUSF1, RXRA, RXRG, RYK, S100A13, SAC3D1, SACK1B, SACK1G, SACM1L, SAP130, SAP18, SART1, SAT1, SATB1, SATB2, SAXO2, SAXO4, SAXO6, SBF1, SBF2, SBNO2, SC5D, SCAMP1, SCAMP4, SCAND1, SCAP, SCARA5, SCIN, SCML2, SCN8A, SCN9A, SCNN1D, SCRN1, SCRN3, SDF2L1, SDHAF1, SDK1, SEC11A, SEC22C, SEC24A, SEC62, SELENOK, SELENOO, SEMA3A, SEMA3C, SEMA3D, SEMA3E, SEMA3G, SENP3, SEPTIN11, SEPTIN2, SEPTIN7, SERPINE2, SERTAD1, SETD1A, SETD2, SETD6, SETD9, SF3A2, SFMBT2, SGK1, SGSM1, SGTA, SH3BGRL, SH3BGRL2, SH3BP2, SH3D19, SH3GL1, SHARPIN, SHC3, SHISAL1, SHMT1, SHROOM4, SIAH2, SIM2, SIRT6, SKA2, SKIC2, SLAIN1, SLC10A7, SLC19A1, SLC1A5, SLC25A1, SLC25A12, SLC25A13, SLC25A20, SLC25A25, SLC25A39, SLC25A6, SLC27A4, SLC29A2, SLC29A3, SLC2A6, SLC33A2, SLC35A2, SLC35A5, SLC35B4, SLC35H1, SLC37A3, SLC38A4, SLC41A3, SLC4A1AP, SLC4A4, SLC4A7, SLC52A2, SLC67A2, SLC6A17, SLC8A1, SLC9A2, SLC9A9, SLCO1A2, SLCO4A1, SLCO4C1, SLCO5A1, SLIT2, SLX4, SLX9, SMAD1, SMAD3, SMARCAD1, SMARCD2, SMG7, SMIM17, SMIM30, SMIM45, SMOC1, SMPDL3B, SMTN, SMYD2, SNAP25, SNAPC1, SNAPC4, SNAPIN, SNCA, SND1, SNED1, SNRNP200, SNRNP25, SNRPB, SNRPG, SNX13, SNX25, SNX4, SOAT1, SORBS2, SOSTDC1, SOX5, SP2, SP3, SP8, SP9, SPAG5, SPAG9, SPAST, SPATA2, SPATA33, SPATS2, SPDYC, SPMIP1, SPOCK3, SPOP, SPPL3, SPR, SPRY1, SPRYD3, SPTBN1, SQOR, SRGAP2, SRGAP3, SRR, SRSF10, SRSF12, SSBP1, SSNA1, SSR2, ST6GALNAC3, STARD3, STARD3NL, STARD4, STARD5, STARD7, STAT2, STAT4, STIL, STK10, STK11, STK17B, STK35, STMN2, STMP1, STRIP2, STRN, STUM, STXBP1, SUCLG1, SULF2, SUMO1, SUMO2, SUMO3, SUN2, SUOX, SUPT6H, SUPT7L, SURF2, SURF4, SURF6, SUSD5, SUV39H2, SV2A, SVEP1, SYBU, SYDE1, SYDE2, SYN3, SYNGR1, SYNRG, SYPL2, SYT1, SYT12, SYT5, SYTL5, TAB1, TADA2B, TAF1B, TAF1C, TAF7L, TAF9, TAGLN2, TANC1, TANGO2, TANK, TAX1BP1, TBC1D10A, TBC1D10B, TBC1D23, TBC1D9B, TBL3, TBX1, TBX6, TCEA2, TCF3, TCF4, TCIM, TEDC1, TEDC2, TERF2IP, TESK1, TET2, TEX14, TFAP2C, TFCP2L1, TFDP2, TFG, TGFBRAP1, TGOLN2, THAP5, THAP7, THOP1, THRAP3, THRB, THTPA, TIGD1, TIGD5, TIMCC, TIMM44, TIMP1, TIMP3, TINCR, TIPARP, TJAP1, TKTL1, TLE2, TLK1, TLNRD1, TLR5, TMC7, TMED1, TMEM106B, TMEM120B, TMEM123, TMEM129, TMEM132A, TMEM135, TMEM141, TMEM144, TMEM14A, TMEM161A, TMEM168, TMEM170B, TMEM184B, TMEM185B, TMEM186, TMEM201, TMEM208, TMEM231, TMEM237, TMEM242, TMEM259, TMEM268, TMEM31, TMEM63A, TMEM81, TMSB4X, TMTC2, TNC, TNFRSF12A, TNFRSF19, TNIK, TNPO3, TOM1, TOMM7, TONSL, TOP1MT, TOPBP1, TOR4A, TOX2, TP53BP1, TP53BP2, TPMT, TPRKB, TPRN, TPST1, TPST2, TRABD, TRAF2, TRAPPC2B, TRAPPC2L, TRAPPC6A, TRAPPC8, TRIM37, TRIM9, TRIOBP, TRIP12, TRMT10B, TRMT6, TRMT61A, TRMU, TRPA1, TRPM4, TRUB2, TSC2, TSC22D3, TSEN15, TSLIG2, TSN, TSNARE1, TSPAN12, TSPAN13, TSPO, TSPYL2, TSPYL4, TSSC4, TST, TTC21B, TTC8, TTL, TTLL12, TUBA1B, TUBGCP2, TUFM, TUSC2, TUT1, TWIST1, TXNDC17, TXNIP, TXNRD2, TYRO3, TYSND1, TYW1, UBA5, UBALD1, UBE2D4, UBE2E2, UBE2E3, UBE2F, UBE2H, UBE2I, UBE3C, UBN1, UBOX5, UBR1, UBR3, UBTD2, UBXN1, UCK1, UGGT1, UGT8, ULBP2, ULK1, UMAD1, UMPS, UNC5CL, UQCC2, UQCC3, USP20, USP22, USP34, USP39, USP4, USP51, USP7, VAC14, VAMP8, VANGL2, VASH2, VAX1, VEGFA, VGF, VGLL2, VHL, VPS35, VPS37B, VPS37C, VPS41, VPS4A, VPS54, VRK2, VSNL1, VSTM4, VWDE, WASF3, WASHC1, WASHC2C, WDCP, WDPCP, WDR24, WDR31, WDR48, WDR81, WDR82, WDR90, WDR91, WDSUB1, WHR1, WNK2, WNT3, WNT5A, WTIP, WWP2, XAB2, XPR1, XRN1, YAE1, YBEY, YDJC, YIF1A, YIPF5, YRDC, YTHDF1, YWHAQ, ZBED4, ZBED8L, ZBTB11, ZBTB45, ZC3H11C, ZC3H12A, ZC3H12C, ZC3H3, ZC3H7B, ZC3HAV1, ZC3HAV1L, ZCCHC12, ZDHHC1, ZDHHC12, ZDHHC17, ZDHHC23, ZDHHC24, ZDHHC3, ZDHHC5, ZDHHC8, ZDHHC9, ZER1, ZFHX4, ZFP41, ZFP64, ZFP91, ZFPM1, ZFTRAF1, ZFYVE27, ZFYVE28, ZKSCAN4, ZMAT5, ZMYM3, ZMYM4, ZMYND19, ZNF148, ZNF185, ZNF197, ZNF213, ZNF22, ZNF235, ZNF254, ZNF257, ZNF277, ZNF281, ZNF30, ZNF34, ZNF35, ZNF358, ZNF385B, ZNF398, ZNF408, ZNF429, ZNF43, ZNF445, ZNF446, ZNF486, ZNF512, ZNF517, ZNF525, ZNF551, ZNF579, ZNF589, ZNF598, ZNF620, ZNF621, ZNF627, ZNF654, ZNF688, ZNF707, ZNF711, ZNF727, ZNF74, ZNF747, ZNF76, ZNF764, ZNF789, ZNF800, ZNF804A, ZNF813, ZNF827, ZNF836, ZNHIT2, ZNHIT3, ZNRD2, ZNRF2, ZSCAN12, ZSCAN32, ZUP1, ZWILCH

Column: media-3.xlsx-Table_S8_LoF_DEGs-Unnamed_1
Genes (1629): AAGAB, AASDH, ABCB4, ABCC8, ABHD1, ABHD15, ABHD17A, ABHD17C, ABHD2, ABI2, ABL2, ABR, ACACA, ACBD3, ACOT11, ACSF2, ACSL3, ADAM11, ADAMTS10, ADAMTS5, ADGRA3, ADGRE5, ADGRG6, ADGRL2, ADIPOR1, ADISSP, ADM2, ADPRHL1, ADPRS, ADSS2, AFDN, AFF1, AFF2, AFF3, AGA, AGAP3, AGPAT2, AIRIM, AK9, AKAP13, AKIRIN1, AKNA, AKT3, ALAS1, ALDH1L2, ALG8, AMDHD2, AMMECR1, ANK3, ANKH, ANKRD34B, ANKS3, ANP32A, AOPEP, AP1B1, AP2A1, AP5M1, AP5Z1, APOC1, APOLD1, AQR, ARAP1, ARAP2, ARFRP1, ARHGAP10, ARHGAP21, ARHGAP29, ARHGAP32, ARHGDIG, ARHGEF12, ARHGEF18, ARHGEF4, ARID4B, ARID5B, ARIH2, ARL15, ARMC3, ARMC7, ARNT, ARPC1B, ARSB, ARV1, ASAP2, ASB6, ASB7, ASH2L, ASS1, ATAD2B, ATAT1, ATF7IP, ATG2B, ATG4D, ATL3, ATP1A1, ATP2B3, ATP2B4, ATP5F1D, ATP6V1B2, AVEN, AZIN2, B3GALNT2, B3GALT6, B3GAT2, B3GAT3, B4GALT1, B4GALT6, BACH1, BAG4, BAIAP2, BAK1, BARX2, BASP1, BATF3, BBC3, BBS5, BBX, BCAM, BCAR1, BCKDK, BDH1, BET1L, BICD1, BICD2, BIN3, BIRC3, BLCAP, BLM, BMF, BMI1, BMP1, BMP2, BMP2K, BMP6, BNC2, BORCS6, BRAT1, BRCA1, BRD1, BRF1, BRF2, BRMS1, BROX, BRWD3, BSG, BSPRY, BTBD1, BTBD2, BTN3A1, BTN3A2, BUB1B, C15orf40, C19orf25, C1S, C1orf115, C1orf122, C1orf21, C1orf53, C21orf91, C2CD2L, C2CD3, C6orf141, C8orf58, CABP1, CACNB1, CACTIN, CALHM2, CALHM5, CAMK2D, CAMTA1, CAPN10, CARD10, CARD19, CARD8, CARMIL2, CARS2, CBARP, CBFA2T3, CBX4, CCAR2, CCDC170, CCDC22, CCDC25, CCDC57, CCDC7, CCDC74B, CCDC88B, CCDC9, CCNF, CCNH, CCNI, CD151, CD47, CD81, CDC14A, CDC42BPA, CDC42EP1, CDC73, CDCA4, CDCA8, CDH7, CDK13, CDK19, CDK20, CDK2AP1, CDT1, CENPB, CENPL, CENPM, CEP128, CEP131, CEP170, CEP170B, CEP192, CEP350, CEP43, CEPT1, CERK, CERS1, CES2, CFAP20DC, CFAP298-TCP10L, CFAP44, CFAP46, CFAP97, CGGBP1, CHAC1, CHD2, CHD3, CHD5, CHEK2, CHKB, CHML, CHN1, CHODL, CHORDC1, CHPF, CHPF2, CHRDL1, CHRNA5, CHST4, CHTF18, CIAO1, CILP2, CIP2A, CIRBP, CKAP5, CLASP2, CLCC1, CLCN3, CLCN7, CLINT1, CLIP1, CLMP, CLTB, CLUH, CNDP2, CNKSR2, CNN3, CNOT10, CNOT12, CNTFR, CNTRL, COA6, COL11A1, COL12A1, COL18A1, COL26A1, COL2A1, COL4A2, COLGALT1, COLGALT2, COLQ, COMT, COP1, COPE, COPZ1, CORO7, COX5A, COX6A1, CPQ, CPSF1, CREB5, CRELD2, CREM, CRIM1, CRIP2, CRISPLD2, CSAG1, CSF1, CSNK1G2, CSNK1G3, CSPG4, CTSB, CTSD, CWC15, CWF19L2, CXCL12, CYB5R3, CYP2D7, CYP2E1, CYP2R1, CYP39A1, CYP4X1, CYP7B1, DACH2, DAPK1, DARS2, DCAF10, DCAF15, DCBLD2, DCDC2, DCLRE1A, DCTN4, DCTN6, DDB1, DDHD2, DDI2, DDIT4, DDX19B, DDX50, DEF8, DENND1B, DENND4A, DET1, DGAT2, DGCR2, DGKQ, DGKZ, DHFR2, DHRS4L2, DHX57, DIP2A, DIS3L, DISP1, DLG1, DMC1, DMRTA1, DNAH14, DNAJA1, DNAJC15, DNAJC5, DNASE1L1, DNASE2, DNMT3B, DOCK6, DOCK9, DOHH, DOK4, DPH3, DPP8, DPY19L2, DR1, DRG2, DSTN, DUSP16, DUSP9, DYNLL1, DYRK1A, E4F1, ECH1, ECI1, EDA2R, EDARADD, EDEM3, EDNRB, EEF1D, EEF2, EEIG1, EFL1, EFNA4, EGFL7, EHBP1, EIF2AK4, EIF2B3, EIF3G, EIF4EBP1, EIF4G3, ELFN2, ELK4, ELL, ELMO2, ELMOD1, ELP4, EMC10, EMID1, EML5, ENAH, ENGASE, ENO4, EPC1, EPHA7, EPHB1, EPHB4, EPS15, ERBIN, ERC1, ERF, ERFE, ERI1, ERICH1, ESPNL, ESRP2, ESRRB, ESRRG, ESS2, ETFA, ETFDH, ETHE1, EXD2, EXO5, EXOC8, EXOSC10, EXTL3, EYA4, FAAP100, FAF1, FAM114A2, FAM117A, FAM133A, FAM163A, FAM167A, FAM184B, FAM20B, FAM222A, FAM222B, FANCI, FANCL, FAT3, FAU, FBXO21, FBXO22, FBXO27, FBXO28, FBXO31, FBXO36, FBXO42, FBXW11, FBXW5, FBXW9, FCHO2, FCHSD1, FDXACB1, FDXR, FER, FGD3, FGF13, FGFR1, FGFR2, FGFR3, FHIP2B, FHL3, FIRRM, FKBP8, FKRP, FLNC, FLOT1, FLRT1, FLRT2, FLT1, FMN2, FMNL2, FMNL3, FMR1, FNTB, FOCAD, FOLH1, FOXB1, FOXO3, FRMD8, FRMPD4, FRS3, FRYL, FSAF1, FUOM, FUS, FUT8, FXYD5, FYN, FZD1, FZD10, FZD7, FZR1, GAA, GAL, GALC, GALNT14, GALNT3, GAMT, GAP43, GAS2L1, GATA2, GATA4, GBX1, GCAT, GDNF, GEMIN5, GFPT2, GGA1, GHDC, GINS4, GIPC1, GKAP1, GLCE, GLI4, GLMP, GNG4, GNG7, GNL2, GNPAT, GOLGA7, GORAB, GPAT4, GPBP1, GPC1, GPC3, GPR161, GPSM2, GPT2, GRAMD2B, GRAMD4, GREB1L, GRHPR, GRIN2D, GRN, GSTCD, GTF2F1, GTF2H2, GUCD1, GUCY1A2, GULP1, GYPC, H1-2, H2AC6, H2BC11, H2BC12, H2BC15, H3-3A, H3C10, H3C6, H4C8, HAAO, HAP1, HAPLN3, HAS2, HDAC1, HDGFL3, HDHD3, HDHD5, HEATR5A, HEMK2, HERC1, HERC4, HERC5, HEYL, HHEX, HIC2, HIVEP2, HIVEP3, HLA-C, HLA-E, HLCS, HMBS, HMG20A, HMGN1, HMGN4, HMOX1, HMX1, HNRNPU, HOXD8, HP1BP3, HPCAL4, HRH2, HSBP1L1, HSPA1B, HSPA2, HSPA4L, HSPA8, HSPG2, HUWE1, HYKK, HYOU1, ICE2, ID1, ID3, IDH3A, IDUA, IGF1R, IGF2BP2, IGF2BP3, IGF2R, IGSF10, IGSF8, IK, IKZF3, IL27RA, IL4R, IMMP1L, INF2, INPP5B, INPP5F, INPP5J, INTS1, INTS14, INTS3, INTS5, INTS8, INVS, IPO13, IPO8, IPO9, IQGAP1, IQGAP2, IRAK1, IREB2, IRX3, ITGA11, ITGA2, ITGA7, ITGA8, ITGB8, ITPKC, ITPR2, ITSN1, IVNS1ABP, IWS1, JAGN1, JAZF1, JDP2, JUNB, KANK2, KAT6B, KCNJ12, KCNMB3, KCTD12, KCTD17, KCTD3, KCTD5, KCTD9, KHSRP, KIAA0513, KIAA1143, KIAA1328, KIAA1958, KIDINS220, KIF14, KIF15, KIF18B, KIF1C, KIF20A, KIF23, KIFAP3, KIFC3, KLF11, KLF16, KLF8, KLHL26, KLRG1, KMT2D, KNTC1, KRABD3, KRTAP19-1, LAMA2, LAMA3, LAMC1, LBR, LCLAT1, LCP1, LEF1, LEPR, LETM1, LGALS3, LGMN, LHX4, LHX9, LIG3, LIMD2, LIN9, LLGL2, LMCD1, LMF2, LMNA, LMTK1, LNP1, LOXL2, LRCH3, LRFN4, LRP2, LRP3, LRPAP1, LRRC28, LRRC4B, LRRC51, LRRC75B, LRRC8E, LTBR, LTN1, LYPLAL1, LYST, LZIC, LZTS1, MACROH2A2, MADD, MAFG, MAFK, MAGEA12, MAGEB2, MAGI3, MAL2, MAML3, MAN1B1, MAN1C1, MAN2B2, MAP2K1, MAP2K3, MAP2K4, MAP2K5, MAP3K11, MAP3K20, MAP3K5, MAP7D1, MAP7D2, MAPDA, MAPK11, MAPK12, MAPK13, MAPK7, MAPK8IP3, MARCKSL1, MARK1, MARK3, MARVELD1, MAST2, MATCAP2, MATK, MAU2, MBD5, MBOAT2, MBTPS2, MCM5, MCOLN3, MCPH1, MECR, MED1, MED10, MED15, MED24, MED8, MED9, MEF2A, MEIOC, MEIS2, MEPCE, MET, METTL13, METTL18, METTL22, METTL26, METTL2A, MFHAS1, MFSD2A, MGAT4B, MGRN1, MIA2, MICALL1, MICALL2, MICU3, MIGA2, MKKS, MKX, MLH1, MLLT3, MLLT6, MLX, MLXIPL, MMACHC, MMP17, MMP2, MMP25, MNMIP1, MNS1, MNX1, MOB2, MORF4L1, MOXD1, MPDZ, MPHOSPH9, MRE11, MRPL4, MRPS14, MSH3, MT2A, MTCL2, MTG2, MTMR9, MTR, MTSS2, MVD, MVK, MXD4, MXRA8, MYB, MYBBP1A, MYD88, MYH9, MYLK, MYO1B, MYO7A, MYO9A, N4BP3, NAA10, NAAA, NAB2, NAGPA, NANOS1, NAP1L3, NAT1, NATD1, NAV1, NBAS, NBPF1, NCAM1, NCAM2, NCAPD2, NCAPD3, NCBP1, NCDN, NCKAP5L, NCLN, NCOA1, NCOA2, NCOR1, NCS1, NDC1, NDNF, NDUFC2, NDUFV1, NECAB3, NEDD4, NEFH, NEIL2, NEK2, NEK7, NEMP1, NEMP2, NFATC4, NFE2L1, NFIB, NFKBID, NFKBIZ, NGEF, NGLY1, NGRN, NHLH2, NHSL3, NIBAN1, NID1, NIF3L1, NKD1, NKD2, NKX3-1, NLGN2, NLRX1, NME7, NOL11, NOL12, NOTCH1, NOTCH2, NOXA1, NPAS1, NPEPL1, NPEPPS, NPTN, NR0B1, NR1H3, NR2C2, NR2F1, NR2F2, NR3C2, NR5A2, NREP, NRG4, NRIP1, NRXN2, NRXN3, NSL1, NSMF, NSUN6, NTPCR, NUBP2, NUCB1, NUDT13, NUDT14, NUDT22, NUP133, NUP43, NUP88, NVL, NXPH2, OAS3, OGDHL, OPN3, ORC2, OSBPL5, OSBPL7, OSBPL9, OSCP1, OSGIN1, OSMR, P2RX2, P2RY2, PABPC4, PACSIN2, PAK3, PANX2, PAPLN, PAQR6, PAQR7, PARD3, PARG, PARVB, PAX6, PAXX, PBK, PBRM1, PBX1, PBX3, PCDHGC4, PCK2, PCNP, PCNX3, PDE3B, PDE5A, PDE8A, PDGFD, PDLIM5, PDP2, PDS5A, PEAK1, PER1, PER2, PER3, PES1, PEX16, PEX26, PEX6, PFKL, PGAP6, PGGHG, PGR, PHC2, PHETA1, PHF11, PHF21A, PHF8, PHLDA2, PHPT1, PHRF1, PIAS1, PIBF1, PICALM, PICK1, PIDD1, PIEZO2, PIGC, PIGL, PIGM, PIK3C2B, PINX1, PISD, PITPNM3, PKD1, PKMYT1, PKNOX1, PKP4, PLA2G15, PLBD2, PLCD3, PLCL2, PLD3, PLEC, PLEKHG1, PLEKHM1, PLEKHO2, PLIN4, PLIN5, PLK4, PLOD3, PLP2, PLPPR3, PLXNA1, PLXNA3, PLXNB2, PM20D2, PMS1, PNPLA2, POFUT1, POFUT3, POLM, POLR2A, POLR2E, POMK, POP5, POPDC3, POR, PPARG, PPDPF, PPM1E, PPM1F, PPM1L, PPP1R10, PPP1R12B, PPP1R3B, PPP1R3F, PPP2CB, PPP2R5A, PPP2R5C, PPP3CC, PPP4R1, PPP6R2, PRAG1, PRAME, PRKCB, PRKCE, PRKCSH, PRKD3, PRKDC, PRKRIP1, PRPF38A, PRR11, PRR12, PRX, PSAT1, PSMA4, PSMB2, PSMD1, PSMD9, PSMG3, PSMG4, PSTPIP2, PTEN, PTGER2, PTK2, PTK7, PTP4A3, PTPN14, PTPN21, PTPRU, PWWP2B, PWWP3B, PYCR1, PYGB, QTMAN, QTRT2, R3HCC1, R3HDM4, RAB11A, RAB11B, RAB11FIP1, RAB28, RAB29, RAB31, RAB36, RAB3GAP2, RAB3IL1, RAB40C, RAB4A, RABAC1, RABIF, RABL6, RAD51, RAD51C, RAD54L, RAD9A, RAI14, RALGAPA1, RALGAPA2, RALGPS1, RALGPS2, RAMP2, RANGAP1, RAP1GAP, RARA, RASAL2, RASEF, RASGEF1C, RASSF7, RAVER1, RBBP5, RBFOX3, RBM23, RBM38, RBM5, RBM6, RBP7, RBPJ, RCC1L, RCE1, RCN2, REEP4, RELT, RFC1, RFC3, RFLNB, RFNG, RFWD3, RFX2, RFX3, RFXANK, RGP1, RHBDD1, RHBDD2, RHBDD3, RHOBTB2, RHOT1, RHOU, RHOV, RIBC2, RIOX1, RIT1, RLF, RNASEL, RNF10, RNF122, RNF126, RNF130, RNF150, RNF166, RNF167, RNF185, RNF19B, RNF2, RNF215, RNF32, RNF43, RO60, ROBO3, ROMO1, ROR1, ROR2, RP1L1, RP9, RPE, RPL28, RPL4, RPS19BP1, RPS2, RPS25, RPS6KA2, RPS6KB2, RPS6KC1, RRAGC, RRBP1, RRM2, RTL10, RTTN, RUMY1, RUMY2, RUNX1, RUNX3, RXRA, RXRB, S100A10, S100A11, SACK1G, SACK1H, SACM1L, SAGE1, SAMD9, SAP30L, SAR1B, SARAF, SARDH, SATB1, SATB2, SAYSD1, SBF1, SBF2, SBNO1, SBNO2, SCAPER, SCARA3, SCARF2, SCART1, SCD5, SCIN, SCLT1, SCMH1, SCML2, SCYL3, SDC3, SDC4, SDCCAG8, SDE2, SEC11A, SEC61B, SEC63, SELENOW, SEMA3G, SEMA4C, SENP7, SERINC2, SERPINB9, SERPINE2, SERTAD1, SERTAD3, SF3A1, SF3A2, SFMBT1, SGSH, SGTA, SH2B1, SH2D3A, SH3BP1, SH3BP2, SH3GL1, SHANK3, SHISAL1, SHMT1, SIN3A, SIPA1, SIPA1L2, SIRPA, SIRT4, SIRT7, SKA2, SKIC3, SLC12A8, SLC13A3, SLC15A4, SLC16A7, SLC1A1, SLC1A5, SLC20A2, SLC22A23, SLC25A22, SLC25A25, SLC25A30, SLC30A10, SLC35A1, SLC35A2, SLC35E3, SLC37A4, SLC39A10, SLC44A1, SLC45A4, SLC4A4, SLC66A2, SLC7A1, SLC7A5, SLC8B1, SLCO2A1, SLF1, SLIT2, SLMAP, SLX4, SMAD3, SMAP1, SMARCB1, SMARCD3, SMG5, SMG7, SMIM10L2B, SMIM12, SMN1, SMOC1, SMOX, SMYD2, SNAPC4, SNCA, SNIP1, SNN, SNRNP35, SNRPA1, SNRPB, SNUPN, SNX1, SNX13, SNX25, SOAT1, SORBS3, SORT1, SOWAHC, SP100, SP4, SPAG5, SPATA2, SPATA20, SPATA2L, SPATA33, SPCS2, SPDYC, SPECC1L, SPEN, SPINT1, SPOP, SPPL3, SPRTN, SPRYD3, SQOR, SRC, SRCAP, SRGAP2, SRGAP2C, SRP9, SRSF1, SRSF10, SSBP2, SSH3, ST6GAL1, ST6GALNAC4, STAMBPL1, STK31, STK38, STK40, STRN4, STT3A, STX17, STX1A, STX2, STX3, STXBP4, SUCO, SUDS3, SUGP1, SUGP2, SUPT20H, SUPT3H, SURF6, SVBP, SWT1, SYDE1, SYDE2, SYNGR1, SYNM, SYP, SYT12, TAB1, TAC1, TADA2A, TADA2B, TAF1B, TAF1C, TAGLN2, TANC1, TANGO2, TAOK2, TAOK3, TAPBP, TARBP1, TASOR, TATDN3, TBC1D19, TBC1D23, TBL3, TBX2, TCAF2, TCERG1, TCF12, TCF3, TCF4, TCIM, TCIRG1, TDP1, TEAD1, TECPR2, TEDC2, TELO2, TENT5B, TESC, TFAP4, TFCP2, TFPI2, TGFB1, TGFBR3, THAP10, THAP2, THAP7, THOC1, THRAP3, TICAM1, TIMM22, TIMM23B, TIPRL, TJP1, TKFC, TLE2, TMCC2, TMED1, TMEM126B, TMEM131L, TMEM132A, TMEM132B, TMEM14C, TMEM176B, TMEM179, TMEM181, TMEM184B, TMEM208, TMEM220, TMEM231, TMEM242, TMEM250, TMEM255A, TMEM54, TMEM59, TMEM63A, TMEM65, TMEM74B, TMEM81, TMOD2, TMTC2, TMX3, TNFRSF10D, TNFRSF13C, TNFRSF21, TNFSF9, TNIK, TNIP2, TNNI3, TNNT1, TNS1, TNXB, TOB2, TOGARAM2, TOLLIP, TOM1, TOP2A, TOP2B, TOP3B, TOR1AIP1, TP53BP1, TP53BP2, TP53I13, TPK1, TPM1, TPR, TPRN, TPST2, TRABD, TRAF4, TRAF5, TRAIP, TRAPPC14, TRAPPC4, TRIAP1, TRIB1, TRIB3, TRIM35, TRIM44, TRIM62, TRIM69, TRIOBP, TRMT1L, TRMT2A, TRMT61A, TRMU, TRNT1, TRPC3, TRPM4, TRPV4, TSC2, TSEN15, TSEN2, TSKU, TSPO, TSTD2, TTC13, TTC23, TTC3, TTC38, TTLL12, TTLL5, TTYH3, TUBB6, TUBGCP4, TUFT1, TUT1, TUT4, TWF2, TXNL4B, U2AF2, UACA, UBALD1, UBC, UBE2Q2, UBR1, UBR2, UBXN7, UCK1, ULBP2, UNC5B, UNKL, UPF1, UPF2, UPK1B, UPP1, UQCRH, USB1, USP11, USP25, USP28, USP32, USP33, USP44, USP47, USP48, UTP11, UTP25, UTP6, VAC14, VAMP4, VAMP8, VANGL1, VASH2, VCF2, VMA22, VPS11, VPS18, VPS37A, VPS37C, VPS54, VPS8, WDFY3, WDHD1, WDR26, WDR3, WDR81, WDR90, WDSUB1, WFS1, WIF1, WNT5A, WWP2, XAB2, XBP1, XDH, XPO1, XPR1, XRCC3, XYLT2, YTHDF1, YY1, ZBED1, ZBTB37, ZBTB40, ZBTB9, ZC3H12A, ZC3H3, ZCCHC4, ZCCHC7, ZDHHC1, ZDHHC12, ZDHHC14, ZDHHC8, ZER1, ZFAND6, ZFPL1, ZFYVE28, ZFYVE9, ZIK1, ZMPSTE24, ZMYM3, ZNF136, ZNF142, ZNF143, ZNF157, ZNF233, ZNF254, ZNF256, ZNF266, ZNF268, ZNF282, ZNF285, ZNF324, ZNF324B, ZNF329, ZNF331, ZNF335, ZNF347, ZNF354A, ZNF358, ZNF362, ZNF395, ZNF398, ZNF433, ZNF442, ZNF471, ZNF492, ZNF500, ZNF512B, ZNF513, ZNF518B, ZNF526, ZNF559, ZNF561, ZNF563, ZNF568, ZNF574, ZNF629, ZNF638, ZNF646, ZNF66, ZNF664, ZNF668, ZNF678, ZNF682, ZNF697, ZNF70, ZNF700, ZNF707, ZNF726, ZNF737, ZNF74, ZNF746, ZNF775, ZNF777, ZNF786, ZNF793, ZNF808, ZNF829, ZNF85, ZNF879, ZNF91, ZNRF1, ZNRF2, ZSCAN18, ZSCAN2, ZWILCH, ZYX
